Paper: PMC11436875
Gene lists read by software from the paper's tables and supplementary files (Rummagene). Names were converted to human gene symbols, whatever the organism studied; row order is not kept.

Column: 41467_2024_Article_52463.nxml-Table_1-Nearest_gene
Genes (9): CLPB, ISL1, TOP1, CHN1, DNAJB8, MN1, EBF3, CDK5RAP3, CRK
